Paper: PMC10043404
Gene lists read by software from the paper's tables and supplementary files (Rummagene). Names were converted to human gene symbols, whatever the organism studied; row order is not kept.

Column: DataSheet_7.xlsx-Sheet1-Supplementary_Table_1_Molecular_alterations_of_different_subtypes_of_gliomas_classified_by_the_5th_edition_of_the_WHO_classification_of_CNS_tumors
Caption: of each subtype of gliomas as classified by the WHO CNS5 were shown in **Supplementary Table 1**  Click here for additional data file
Genes (52): ACVR1, ATRX, BCOR, BRAF, CDK4, CDK6, CDKN2A, CDKN2B, CIC, EGFR, FBXW7, FGFR1, FGFR2, FGFR3, FGFR4, FUBP1, H3-3A, H3C2, H3C3, IDH1, IDH2, KIT, KMT5B, KRAS, MAP2K1, MET, MYB, MYBL1, MYC, MYCN, NF1, NOTCH1, NRAS, NTRK2, NTRK3, PDGFRA, PEG3, PIK3CA, PIK3CB, PIK3R1, PPM1D, PTEN, PTPN11, RB1, SMARCA4, SMARCB1, TERT, TOP3A, TP53, TSC1, TSC2, YAP1
